Paper: PMC3044694
Source: Rummagene, which extracts columns of genes from supplementary tables. Genes are given as human symbols even where the study used another organism, and not in the table's order.

Column: mv-v17-558.nxml--Unnamed_0
Caption: Leicestershire, UK with 5 μM primers specific for particular genes (Biomers.net GmbH, Söflinger, Germany; **Table 2**)  Reverse-transciptase (RT)–PCR Primer sequencesGeneGAPDHPAX6RAXMITFRPE65bestrophinOTX2v1PMELPEDFtyrosinaseSOX10alphafetoproteinalpha carciac actinnanogOCT 3/4
Genes (9): GAPDH, MITF, PAX6, PMEL, RAX, RPE65, SERPINF1, SOX10, TYR
